Paper: PMC9755709
Source: Rummagene, which extracts columns of genes from supplementary tables. Genes are given as human symbols even where the study used another organism, and not in the table's order.

Column: biol-2022-0469.nxml--Gene_name
Caption: that GAST was related to grade, IRF9, LTB, and T stage (P < 0.05) (**Table 2**)  The correlation between IRGs and clinical and pathological conditionsDUOX2IRF9GASTIL33LTBSTC1METriskScore
Genes (7): DUOX2 LTB GAST MET IRF9 STC1 IL33
